Paper: PMC10720148
Gene lists read by software from the paper's tables and supplementary files (Rummagene). Names were converted to human gene symbols, whatever the organism studied; row order is not kept.

Column: 13073_2023_Article_1270.nxml--Gene
Caption: clefting and severe skeletal malformations in a pattern highly consistent with Diamond-Blackfan syndrome (Table **2**)  List of families with candidate variants representing interpretation challengesFLVCR1PKHD1BRIP1STX3NID1ABHD12C1orf109
Genes (7): ABHD12, AIRIM, BRIP1, FLVCR1, NID1, PKHD1, STX3
